Paper: PMC5215692
Source: Rummagene, which extracts columns of genes from supplementary tables. Genes are given as human symbols even where the study used another organism, and not in the table's order.

Column: pone.0168821.s001.docx-0-KEY_GENE
Caption: CD-related SNPs encompassing 18 genomic loci from fine mapping or GWAs studies, were selected (**S1 Table**)  List of analyzed variations.(DOCX)  Click here for additional data file
Genes (20): ATG16L1 BSN GCKR HLA-C IL10 IL23R IRGM MST1 MTMR3 NOD2 PER3 PTPN2 SLC22A4 SLC22A5 TAB1 TAGAP THADA TNFSF15 ZMIZ1 ZNF365
